Gene lists read by software from the paper's tables and supplementary files (Rummagene). Names were converted to human gene symbols, whatever the organism studied; row order is not kept.

Genes (6): GAPDH, CTSK, COL1A1, RUNX2, BGLAP, MMP9
Column: rbaf028.nxml-Table_1-Primer

Paper: PMC12122077
